Source: Rummagene, which extracts columns of genes from supplementary tables. Genes are given as human symbols even where the study used another organism, and not in the table's order.

Genes (1452): AARSD1, ABHD14B, ABL1, ACAA1, ACAN, ACE2, ACOX1, ACP5, ACP6, ACTA2, ACTN4, ACVRL1, ACY1, ADA, ADA2, ADAM15, ADAM22, ADAM23, ADAM8, ADAMTS13, ADAMTS15, ADAMTS16, ADAMTS8, ADCYAP1R1, ADGRB3, ADGRE2, ADGRE5, ADGRG1, ADGRG2, ADH4, ADM, AFP, AGER, AGR2, AGR3, AGRN, AGRP, AGXT, AHCY, AHSP, AIF1, AIFM1, AK1, AKR1B1, AKR1C4, AKT1S1, AKT3, ALCAM, ALDH1A1, ALDH3A1, ALPP, AMBN, AMBP, AMFR, AMIGO2, AMN, AMY2A, AMY2B, ANG, ANGPT1, ANGPT2, ANGPTL1, ANGPTL2, ANGPTL3, ANGPTL4, ANGPTL7, ANKRD54, ANPEP, ANXA10, ANXA11, ANXA3, ANXA4, ANXA5, AOC1, AOC3, APBB1IP, APEX1, APLP1, APOH, APOM, APP, APRT, AREG, ARG1, ARHGAP1, ARHGAP25, ARHGEF12, ARID4B, ARNT, ARSA, ARSB, ART3, ARTN, ASAH2, ASGR1, ATF2, ATG4A, ATOX1, ATP5IF1, ATP5PO, ATP6AP2, ATP6V1D, ATP6V1F, ATXN10, AXIN1, AXL, AZU1, B4GALT1, B4GAT1, BACH1, BAG3, BAG6, BAIAP2, BAMBI, BANK1, BAX, BCAM, BCAN, BCL2L11, BCR, BGN, BID, BIN2, BIRC2, BLMH, BLVRB, BMP4, BMP6, BOC, BPIFB1, BRK1, BSG, BST1, BST2, BTC, BTN2A1, BTN3A2, C19orf12, C1QA, C1QTNF1, C2, C2CD2L, C4BPB, CA1, CA11, CA12, CA13, CA14, CA2, CA3, CA4, CA5A, CA6, CA9, CALB1, CALB2, CALCA, CALCOCO1, CAMKK1, CANT1, CAPG, CARHSP1, CASP1, CASP10, CASP2, CASP3, CASP8, CBLIF, CBLN4, CC2D1A, CCDC80, CCL11, CCL13, CCL14, CCL15, CCL16, CCL17, CCL18, CCL19, CCL2, CCL20, CCL21, CCL22, CCL23, CCL24, CCL25, CCL26, CCL27, CCL28, CCL3, CCL4, CCL5, CCL7, CCL8, CCN1, CCN2, CCN3, CCN4, CCN5, CCS, CCT5, CD109, CD14, CD160, CD163, CD164, CD177, CD1C, CD200, CD200R1, CD207, CD209, CD22, CD244, CD27, CD274, CD276, CD28, CD2AP, CD300C, CD300E, CD300LF, CD300LG, CD302, CD33, CD34, CD38, CD4, CD40, CD40LG, CD46, CD48, CD5, CD55, CD58, CD59, CD6, CD63, CD69, CD70, CD74, CD79B, CD83, CD84, CD8A, CD93, CD99, CD99L2, CDC27, CDC37, CDCP1, CDH1, CDH15, CDH17, CDH2, CDH3, CDH5, CDH6, CDHR1, CDHR2, CDHR5, CDKN1A, CDKN2D, CDNF, CDON, CDSN, CEACAM1, CEACAM21, CEACAM3, CEACAM5, CEACAM8, CEBPB, CELA3A, CEP164, CEP20, CEP43, CEP85, CERT1, CES1, CES2, CES3, CETN2, CFC1, CGA, CGREF1, CHAC2, CHEK2, CHGB, CHI3L1, CHIT1, CHL1, CHMP1A, CHRDL1, CHRDL2, CIAPIN1, CKAP4, CLC, CLEC10A, CLEC11A, CLEC14A, CLEC1A, CLEC1B, CLEC4A, CLEC4C, CLEC4D, CLEC4G, CLEC5A, CLEC6A, CLEC7A, CLIP2, CLMP, CLPP, CLPS, CLSPN, CLSTN1, CLSTN2, CLTA, CLUL1, CNDP1, CNPY2, CNPY4, CNST, CNTN1, CNTN2, CNTN3, CNTN4, CNTN5, CNTNAP2, COL18A1, COL1A1, COL4A1, COL6A3, COL9A1, COLEC12, COMP, COMT, COPE, CORO1A, COX5B, CPA1, CPA2, CPB1, CPE, CPM, CPPED1, CPVL, CPXM1, CR2, CRACR2A, CRADD, CREG1, CRELD2, CRH, CRHBP, CRHR1, CRIM1, CRIP2, CRIPTO, CRISP2, CRKL, CRLF1, CRNN, CRTAC1, CRTAM, CRX, CSF1, CSF2RA, CSF3, CST3, CST5, CST6, CST7, CSTB, CTF1, CTRB1, CTRC, CTSB, CTSC, CTSD, CTSF, CTSH, CTSL, CTSO, CTSS, CTSV, CTSZ, CX3CL1, CXADR, CXCL1, CXCL10, CXCL11, CXCL12, CXCL13, CXCL14, CXCL16, CXCL17, CXCL3, CXCL5, CXCL6, CXCL8, CXCL9, DAB2, DAG1, DAPP1, DARS1, DBI, DBNL, DCBLD2, DCN, DCTN1, DCTN2, DCTN6, DCTPP1, DCXR, DDAH1, DDC, DDR1, DECR1, DFFA, DGKZ, DIABLO, DKK1, DKK3, DKK4, DKKL1, DLK1, DLL1, DNAJA2, DNAJB1, DNAJB8, DNER, DNMBP, DNPH1, DOK2, DPEP1, DPEP2, DPP10, DPP4, DPP6, DPP7, DPT, DPY30, DRAXIN, DRG2, DSC2, DSG2, DSG3, DSG4, DTX3, DUOX2, DUSP3, EBAG9, ECE1, EDA2R, EDAR, EDIL3, EFEMP1, EFNA1, EFNA4, EGF, EGFL7, EGFR, EGLN1, EIF4B, EIF4EBP1, EIF4G1, EIF5A, ELOA, ENAH, ENG, ENO1, ENO2, ENPP2, ENPP5, ENPP7, ENTPD2, ENTPD5, ENTPD6, EPCAM, EPHA1, EPHA10, EPHA2, EPHB4, EPHB6, EPHX2, EPO, EPS8L2, ERBB2, ERBB3, ERBB4, ERBIN, EREG, ERP44, ESAM, ESM1, EZR, F11R, F2R, F3, F7, F9, FABP1, FABP2, FABP4, FABP5, FABP6, FABP9, FADD, FAM3B, FAM3C, FAP, FAS, FASLG, FBP1, FCAR, FCER2, FCGR2A, FCGR2B, FCGR3B, FCN2, FCRL1, FCRL2, FCRL3, FCRL5, FCRL6, FCRLB, FEN1, FES, FETUB, FGF19, FGF2, FGF21, FGF23, FGF5, FGFBP1, FGFR2, FGR, FHIT, FIS1, FKBP1B, FKBP4, FKBP5, FKBP7, FLI1, FLRT2, FLT1, FLT3, FLT3LG, FLT4, FMNL1, FMR1, FOLR1, FOLR2, FOLR3, FOSB, FOXO1, FOXO3, FRZB, FST, FSTL3, FUCA1, FURIN, FUS, FUT8, FXN, FXYD5, FYB1, GAL, GALNT10, GALNT2, GALNT3, GALNT7, GAS6, GBP2, GBP4, GCG, GCNT1, GDF15, GDF2, GDNF, GFAP, GFER, GFOD2, GFRA1, GFRA2, GFRA3, GGA1, GGH, GGT1, GGT5, GH1, GH2, GHRHR, GHRL, GKN1, GLB1, GLO1, GLOD4, GLRX, GLT8D2, GMPR, GNE, GNLY, GOLM2, GOPC, GP1BA, GP2, GP6, GPA33, GPC1, GPC5, GPKOW, GPNMB, GPR37, GRAP2, GRK5, GRN, GRPEL1, GSAP, GSTA1, GSTA3, GSTP1, GUCA2A, GUSB, GYS1, GZMA, GZMB, GZMH, HAGH, HAO1, HARS1, HAVCR1, HAVCR2, HBEGF, HBQ1, HCLS1, HDGF, HEBP1, HEXIM1, HGF, HGS, HK2, HLA-DRA, HLA-E, HMBS, HMOX1, HMOX2, HNMT, HNRNPK, HPCAL1, HPGDS, HS3ST3B1, HS6ST1, HSD11B1, HSP90B1, HSPA1A, HSPB1, HSPB6, HSPG2, HTRA2, HYAL1, HYOU1, ICA1, ICAM1, ICAM2, ICAM3, ICAM4, ICAM5, ICOSLG, IDI2, IDS, IDUA, IFNG, IFNGR1, IFNGR2, IFNL1, IFNLR1, IGF1R, IGF2R, IGFBP1, IGFBP2, IGFBP3, IGFBP4, IGFBP6, IGFBP7, IGFBPL1, IGSF3, IGSF8, IKBKG, IKZF2, IL10, IL10RA, IL10RB, IL11, IL12B, IL12RB1, IL13, IL13RA1, IL15, IL15RA, IL16, IL17A, IL17C, IL17D, IL17F, IL17RA, IL17RB, IL18, IL18BP, IL18R1, IL18RAP, IL19, IL1A, IL1B, IL1R1, IL1R2, IL1RAP, IL1RN, IL2, IL20, IL20RA, IL22RA1, IL24, IL2RA, IL2RB, IL32, IL33, IL33R, IL34, IL36R, IL3RA, IL4, IL4R, IL5, IL5RA, IL6, IL6R, IL6ST, IL7, IL7R, ILKAP, IMPA1, ING1, INHBC, INPP1, INPPL1, IPCEF1, IQGAP2, IRAG2, IRAK1, IRAK4, ISLR2, ISM1, ITGA11, ITGA5, ITGA6, ITGAM, ITGAV, ITGB1, ITGB1BP1, ITGB1BP2, ITGB2, ITGB5, ITGB6, ITGB7, ITIH3, ITM2A, IVD, JAM2, JCHAIN, JUN, KAZALD1, KCNIP4, KDR, KEL, KIFBP, KIR2DL3, KIR3DL1, KIRREL2, KIT, KITLG, KLB, KLK1, KLK10, KLK11, KLK12, KLK13, KLK14, KLK4, KLK6, KLK8, KLRB1, KLRD1, KRT14, KRT18, KRT19, KRT5, KYAT1, KYNU, L1CAM, LACTB2, LAG3, LAIR1, LAIR2, LAMA4, LAMP2, LAMP3, LAP3, LAT, LAT2, LAYN, LBP, LBR, LCN2, LDLR, LEFTY2, LEP, LEPR, LGALS1, LGALS3, LGALS4, LGALS8, LGALS9, LGMN, LHB, LHPP, LIF, LIFR, LILRA2, LILRA5, LILRB1, LILRB2, LILRB4, LILRB5, LPCAT2, LPL, LPO, LRIG1, LRP1, LRP11, LRPAP1, LRRC25, LRRN1, LSM1, LSP1, LTA, LTA4H, LTBP2, LTBP3, LTBR, LTO1, LXN, LY6D, LY75, LY9, LY96, LYAR, LYN, LYPD1, LYPD3, LYPD8, MAD1L1, MAEA, MAGED1, MANF, MANSC1, MAP2K6, MAP3K5, MAP4K5, MAPK9, MAPT, MARCO, MASP1, MATN2, MATN3, MAVS, MAX, MB, MCAM, MCFD2, MDGA1, MDK, MED18, MEGF10, MEGF9, MEP1B, MEPE, MERTK, MESD, MET, METAP1, METAP1D, METAP2, MFAP3, MFAP5, MFGE8, MGLL, MGMT, MIA, MIF, MILR1, MITD1, MLN, MME, MMP1, MMP10, MMP12, MMP13, MMP3, MMP7, MMP8, MMP9, MNDA, MOG, MPHOSPH8, MPI, MPIG6B, MPO, MRPL46, MSLN, MSMB, MSR1, MSRA, MSTN, MTPN, MUC13, MUC16, MVK, MYO9B, MYOC, MZB1, MZT1, NAAA, NADK, NAMPT, NBL1, NBN, NCAM1, NCAM2, NCAN, NCF2, NCK2, NCLN, NCR1, NCS1, NDRG1, NDUFS6, NECTIN2, NECTIN4, NEFL, NELL1, NELL2, NFASC, NFATC1, NFATC3, NFKBIE, NGF, NID1, NID2, NINJ1, NME3, NMNAT1, NOMO1, NOS1, NOS3, NOTCH1, NOTCH3, NPDC1, NPPB, NPPC, NPTN, NPTX1, NPTXR, NPY, NRCAM, NRP1, NRP2, NRTN, NSFL1C, NT5C3A, NT5E, NTF3, NTF4, NTRK2, NTRK3, NUB1, NUCB2, NUDC, NUDT2, NUDT5, NXPH1, OBP2B, ODAM, OGFR, OGN, OLR1, OMD, OMG, OPTC, OSCAR, OSM, OSMR, OXT, P4HB, PADI2, PADI4, PAEP, PAG1, PAK4, PAM, PAMR1, PAPPA, PARK7, PARP1, PBLD, PCDH1, PCDH17, PCSK9, PDCD1, PDCD1LG2, PDCD5, PDCD6, PDGFA, PDGFB, PDGFC, PDGFRA, PDGFRB, PDLIM7, PDP1, PEAR1, PEBP1, PECAM1, PFDN2, PFKFB2, PGF, PGLYRP1, PHOSPHO1, PI3, PIGR, PIK3AP1, PIK3IP1, PILRA, PILRB, PKLR, PLA2G10, PLA2G15, PLA2G1B, PLA2G2A, PLA2G4A, PLA2G7, PLAT, PLAU, PLAUR, PLIN1, PLIN3, PLPBP, PLTP, PLXDC1, PLXNA4, PLXNB2, PLXNB3, PM20D1, PMVK, PNLIPRP2, PNPT1, PODXL, PODXL2, POLR2F, PON2, PON3, PPCDC, PPIB, PPM1A, PPME1, PPP1R12A, PPP1R2, PPP1R9B, PPP3R1, PPY, PQBP1, PRCP, PRDX1, PRDX3, PRDX5, PRDX6, PREB, PRELP, PRKAB1, PRKAR1A, PRKCQ, PRKRA, PRL, PROC, PROK1, PRSS2, PRSS27, PRSS8, PRTFDC1, PRTG, PRTN3, PSG1, PSIP1, PSMA1, PSMD9, PSME1, PSME2, PSMG3, PSPN, PSRC1, PTEN, PTGDS, PTH1R, PTK7, PTN, PTPN1, PTPN6, PTPRF, PTPRM, PTPRN2, PTPRS, PTS, PTX3, PVALB, PVR, PXN, QDPR, QPCT, RAB37, RAB6A, RAB6B, RABEPK, RABGAP1L, RAD23B, RANGAP1, RARRES1, RARRES2, RASA1, RASSF2, RBKS, RBP2, RBP5, RCOR1, REG1A, REG1B, REG3A, REG4, RELT, REN, RET, RETN, RGMA, RGMB, RGS8, RHOC, RIGI, RILP, RNASE3, RNASET2, RNF41, ROBO1, ROBO2, ROR1, RP2, RRM2, RRM2B, RSPO1, RSPO3, RTBDN, RTN4R, RUVBL1, RWDD1, S100A11, S100A12, S100A16, S100A4, S100P, SAMD9L, SCAMP3, SCARA5, SCARB1, SCARB2, SCARF1, SCARF2, SCG2, SCG3, SCGB1A1, SCGB3A2, SCGN, SCLY, SCP2, SCRN1, SDC1, SDC4, SELE, SELP, SELPLG, SEMA3F, SEMA4C, SEMA4D, SEMA7A, SEPTIN9, SERPINA11, SERPINA12, SERPINA9, SERPINB1, SERPINB5, SERPINB6, SERPINB8, SERPINB9, SERPINE1, SESTD1, SETMAR, SEZ6L, SEZ6L2, SF3B4, SFRP1, SFTPA1, SFTPA2, SFTPD, SH2B3, SH2D1A, SHMT1, SIAE, SIGLEC1, SIGLEC10, SIGLEC15, SIGLEC5, SIGLEC6, SIGLEC7, SIGLEC9, SIRPA, SIRPB1, SIRT2, SIRT5, SIT1, SKAP1, SKAP2, SLAMF1, SLAMF6, SLAMF7, SLAMF8, SLC16A1, SLC27A4, SLC39A14, SLC39A5, SLIT2, SLITRK2, SLITRK6, SMAD1, SMAD5, SMARCA2, SMOC1, SMOC2, SMPD1, SMPDL3A, SNAP23, SNAP29, SNCG, SNX9, SOD1, SOD2, SORCS2, SORD, SORT1, SOST, SPARC, SPARCL1, SPINK1, SPINK4, SPINK5, SPINK6, SPINT1, SPINT2, SPOCK1, SPON1, SPON2, SPP1, SPRY2, SRC, SRP14, SRPK2, SSB, SSC4D, SSC5D, ST3GAL1, ST6GAL1, STAMBP, STAT5B, STC1, STC2, STIP1, STK11, STK24, STK4, STX16, STX4, STX6, STX8, STXBP3, SUGT1, SULT1A1, SULT2A1, SUMF2, SUSD1, SUSD2, TACC3, TACSTD2, TAFA5, TANK, TARBP2, TBC1D17, TBC1D23, TBC1D5, TBCB, TBCC, TBL1X, TCL1A, TCL1B, TCN2, TDRKH, TEK, TFF1, TFF2, TFF3, TFPI, TFPI2, TFRC, TGFA, TGFB1, TGFBI, TGFBR2, TGFBR3, TGM2, THBD, THBS2, THBS4, THOP1, THPO, THY1, TIA1, TIE1, TIGAR, TIMD4, TIMP1, TIMP3, TIMP4, TINAGL1, TJAP1, TLR3, TMPRSS15, TMPRSS5, TMSB10, TNC, TNF, TNFAIP8, TNFRSF10A, TNFRSF10B, TNFRSF10C, TNFRSF11A, TNFRSF11B, TNFRSF12A, TNFRSF13B, TNFRSF13C, TNFRSF14, TNFRSF19, TNFRSF1A, TNFRSF1B, TNFRSF21, TNFRSF4, TNFRSF6B, TNFRSF8, TNFRSF9, TNFSF10, TNFSF11, TNFSF12, TNFSF13, TNFSF13B, TNFSF14, TNNI3, TNR, TNXB, TP53, TP53INP1, TPMT, TPP1, TPPP3, TPSAB1, TPT1, TRAF2, TREM2, TREML2, TRIAP1, TRIM21, TRIM5, TSHB, TSLP, TSPAN1, TST, TXLNA, TXNDC15, TXNDC5, TXNRD1, TYMP, TYRO3, UBAC1, ULBP2, UMOD, USO1, USP8, UXS1, VAMP5, VASH1, VASN, VAT1, VCAM1, VCAN, VEGFA, VEGFC, VEGFD, VIM, VMO1, VNN2, VPS37A, VPS53, VSIG4, VSIR, VSTM1, VSTM2L, VTA1, VTCN1, VWA1, VWC2, VWF, WARS1, WAS, WASF1, WASF3, WFDC12, WFDC2, WFIKKN1, WFIKKN2, WIF1, WNT9A, WWP2, XCL1, XG, XPNPEP2, XRCC4, YES1, YTHDF3, ZBTB16, ZBTB17
Column: 41467_2023_43575_MOESM13_ESM.xlsx-Sheet1-Protein_abbreviation
Caption: in our study after the exclusion of those with missingness over 50%. Supplementary Data **10**  Supplementary Dataset 10

Paper: PMC10684756
